Paper: PMC5618230
Source: Rummagene, which extracts columns of genes from supplementary tables. Genes are given as human symbols even where the study used another organism, and not in the table's order.

Column: biomolecules-07-00049.nxml--Gene_Coding_for_the_Protein
Caption: molecule. The top twelve proteins with the highest arginine substitution ratio are shown in **Table 1**  Proteins with the highest ratio of events of substitutions of arginine in the CCLE database to the total number of arginine residues in the protein moleculeTP53PTENFBXW7CASP8STK4TNNI3KADAMTSL3GNASZNF423HIP1RB1CDK18
Genes (12): ADAMTSL3 CASP8 CDK18 FBXW7 GNAS HIP1 PTEN RB1 STK4 TNNI3K TP53 ZNF423
